Source: Rummagene, which extracts columns of genes from supplementary tables. Genes are given as human symbols even where the study used another organism, and not in the table's order.

Genes (26): CAVIN2 DYNC1I1 COL11A1 TGFA FGF18 GDF5 CYP1A2 LTBP1 CLDN23 GLIS3 ITIH1 FTO HLA-DPB1 AARS2 ERG ZC3H11B SLBP SBNO1 COL27A1 VWDE ACAD11 NF1 TGFB1 OR14J1 CRADD ACTN3
Column: mmc1.docx-1-Closest_gene

Paper: PMC11252706
